Gene lists read by software from the paper's tables and supplementary files (Rummagene). Names were converted to human gene symbols, whatever the organism studied; row order is not kept.

Genes (5): GAPDH, UGT1A1, UGT1A6, UGT1A9, UGT2B7
Column: PRP2-6-e00386-s001.docx-0-Gene
Caption: annealing temperature for 30 seconds. Primer sequences and annealing temperatures are provided in Table **S1**  Figure S1. Hierarchical clustering of rifampin‐induced changes in conjugating enzyme mRNA expression determined via RNA‐seq. Clustering of mRNA expression changes and hepatocyte donors depicted by the dendrograms were determined, using Euclidian distances and the complete linkage clustering method. Red = induced genes; blue = repressed genes. Table S1. Primer sequences and annealing temperatures Table S2. SimCYP model input parameters for midazolam and midazolam N‐glucuronide  Click here for additional data file

Genes (16): GSTA1, GSTA2, GSTM1, GSTM2, NAT2, SULT1A2, SULT1B1, SULT1E1, SULT2A1, UGT1A1, UGT1A3, UGT1A4, UGT1A5, UGT2B11, UGT2B15, UGT2B4
Column: PRP2-6-e00386.nxml--Gene
Caption: miRNA expression were both positively and negatively correlated with conjugating enzyme mRNA expression (Table **4**)  Conjugating enzyme‐miRNA pair correlations consistent with miRNA modulation of conjugating enzyme gene expression in response to rifampin treatmentGSTT1UGT1A9GSTCDGSTA4UGT2B11UGT2B7GSTM4bUGT3A1bSULT1A1GSTZ1GSTO1GSTM2P1TPMTbNAT15NAT1GSTM2UGT1A3UGT2B4bUGT2B17NAT2SULT1A2GSTA1UGT2B15UGT2B10bUGT2A3

Genes (7): GSTM1, NAT2, SULT1B1, UGT1A1, UGT1A5, UGT1A9, UGT2B4
Column: PRP2-6-e00386.nxml--Gene_1

Genes (24): GSTA1, GSTA4, GSTCD, GSTM2, GSTM4, GSTO1, GSTT1, GSTZ1, NAA60, NAT1, NAT2, SULT1A1, SULT1A2, TPMT, UGT1A3, UGT1A9, UGT2A3, UGT2B10, UGT2B11, UGT2B15, UGT2B17, UGT2B4, UGT2B7, UGT3A1
Column: PRP2-6-e00386.nxml--Gene_2

Paper: PMC5869567
